Paper: PMC12643927
Gene lists read by software from the paper's tables and supplementary files (Rummagene). Names were converted to human gene symbols, whatever the organism studied; row order is not kept.

Column: 43018_2025_1047_MOESM4_ESM.xlsx-Panc_D7_UP_KEGG-Genes
Genes (17): SMAD4 CHAC1 CCKAR MYBL2 CSGALNACT1 B3GNT5 GRB10 TRIB3 PTHLH EDN1 JAM2 GJA1 CXCR6 ULBP1 KLK1 BUB1 TUBB3

Column: 43018_2025_1047_MOESM4_ESM.xlsx-Panc_D7_UP_HALLMARKS-Genes
Genes (9): L1CAM EDN1 KLK1 GJA1 PLK4 TRIB3 TSPAN1 STAB1 CHAC1

Column: 43018_2025_1047_MOESM4_ESM.xlsx-Lung_D14_UP_KEGG-Genes
Genes (18): NMNAT2 RET ACSBG1 SELP GALNT15 CSGALNACT1 EREG TREH CTSE F2R ADSS1 TNNT2 FLT4 GABRE PTPRN SMAD4 NCAM1 COL7A1

Column: 43018_2025_1047_MOESM4_ESM.xlsx-Lung_D7_UP_HALLMARKS-Genes
Genes (11): GAD2 TNFAIP6 SYTL2 LUM CTSE CDA LSP1 ID1 CXCL14 HS6ST2 SELP

Column: 43018_2025_1047_MOESM9_ESM.xlsx-Fig_7b-Liver
Genes (11): PGR TRIM63 HINFP RORA FTMT ARNT MYC PODXL CEBPA HNF1A TFF2
